Paper: PMC8166316
Source: Rummagene, which extracts columns of genes from supplementary tables. Genes are given as human symbols even where the study used another organism, and not in the table's order.

Column: dddt-15-2269.nxml--Cytokine
Caption: T cell differentiation and thus determine the effects of anticancer immunity (Figure 2 and **Table 1**)  Varied Roles of Cytokines in Anticancer ImmunityIL-2IL-7IL-15IL-21IFN-α, IFN-βIL-12IFN-γTNF-αIL-1 (IL-1α, IL-1β)IL-18GM-CSFG-CSFEPOMulti-CSF (IL-3)CCL21TGF-βVEGFFGFIGFEGFIL-4IL-13IL-10IL-6IL-11IL-17
Genes (15): IL11 IL2 IL10 EGF IL15 EPO IL7 IL13 IL4 VEGFA CCL21 IL17A IGF1 IL6 IL18
